Source: Rummagene, which extracts columns of genes from supplementary tables. Genes are given as human symbols even where the study used another organism, and not in the table's order.

Genes (6): SIRT1, SIRT2, SIRT3, SIRT4, SIRT5, SIRT6
Column: 10157_2011_418_MOESM2_ESM.xls-Sheet1-Unnamed_1
Caption: Supplementary table 2 (XLS 74 kb)

Paper: PMC3110272
